Paper: PMC12625761
Gene lists read by software from the paper's tables and supplementary files (Rummagene). Names were converted to human gene symbols, whatever the organism studied; row order is not kept.

Column: msystems.01234-25-s0001.docx-1-Strain
Genes (6): RPS19, RPS25, FAU, RPS24, PSMD1, RPS26
